Source: Rummagene, which extracts columns of genes from supplementary tables. Genes are given as human symbols even where the study used another organism, and not in the table's order.

Genes (7): CBX7, CTCF, EPC1, JARID2, EZH2, SUZ12, RBFOX2
Column: 41467_2020_19879_MOESM3_ESM.xlsx-Table_5-Supplementary_Data_5_Summary_of_proteins_associated_with_PRC_that_interact_with_mouse_Firre_RNA
Caption: target the Xi from BL6 or the Xa from Mus spretus (spretus) (Supplementary Data **1**)  Supplementary Data 1–11

Paper: PMC7695720
